Gene lists read by software from the paper's tables and supplementary files (Rummagene). Names were converted to human gene symbols, whatever the organism studied; row order is not kept.

Genes (18): ABCC4, SLCO1B1, MTR, FPGS, MTRR, ARID5B, ABCG2, ABCC2, DHFR, GGH, SHMT1, ABCB1, ABCC1, MTHFD1, DROSHA, GSTP1, SLC19A1, MTHFR
Column: fphar-15-1423214.nxml-TABLE_2-Gene

Paper: PMC11634619
